Paper: PMC11726780
Gene lists read by software from the paper's tables and supplementary files (Rummagene). Names were converted to human gene symbols, whatever the organism studied; row order is not kept.

Column: main.nxml-Table_1-Antigen
Genes (5): CD14, CD19, CD34, IL7R, PTPRC

Column: main.nxml-Table_2-Antigen
Genes (7): CD14, CD19, KIT, KLRB1, NCAM1, PTGDR2, PTPRC

Column: main.nxml-Table_4-Antigen
Genes (6): CD14, CD19, KIT, NCAM1, PTGDR2, PTPRC

Column: main.nxml-Table_6-Antigen
Genes (5): CD14, CD19, KLRB1, NCAM1, PTPRC
